Paper: PMC6520190
Gene lists read by software from the paper's tables and supplementary files (Rummagene). Names were converted to human gene symbols, whatever the organism studied; row order is not kept.

Column: v1.xml-Table_2-Gene_Symbol
Genes (8): POMT1, B4GAT1, B3GALNT2, CRPPA, POMGNT2, TMTC3, LAMB1, RXYLT1

Column: v1.xml-Table_3-Gene_Symbol
Genes (15): AP1S2, ZIC1, SLC45A1, ZIC4, POMT1, NID1, PIEZO2, NPHP3, EBP, TMEM138, TMEM67, FOXC1, LARGE1, ALG3, LAMC1
